Paper: PMC7465943
Source: Rummagene, which extracts columns of genes from supplementary tables. Genes are given as human symbols even where the study used another organism, and not in the table's order.

Column: cells-09-01888.nxml--Unnamed_1
Genes (5): ZEB2, TP53, JMJD1C, SPRY3, BRD4
